Paper: PMC6002745
Source: Rummagene, which extracts columns of genes from supplementary tables. Genes are given as human symbols even where the study used another organism, and not in the table's order.

Column: Table_1.docx-1-Antibody
Caption: Click here for additional data file
Genes (7): CD81, CD63, CD82, CD151, CD37, CD53, CD9
